Paper: PMC11791746
Source: Rummagene, which extracts columns of genes from supplementary tables. Genes are given as human symbols even where the study used another organism, and not in the table's order.

Column: crc-23-0562_supplemental_figure_s5_suppsf5.pdf-0-PGRMC1
Genes (35): TIMM8A, SLC46A1, ASB16, CTC1, VAMP2, EZH1, GHDC, C3orf18, LNP1, VPS39, TLE3, MCTS1, UPF3B, ZNF280C, CAMTA2, RNF123, UCHL3, CHD3, DBI, P4HTM, MADD, USP39, SPRYD3, SLC31A1, ABRACL, SLC25A5, ZBTB4, GATA3, TRPV6, UBE2A, SNRPG, MPHOSPH10, RIPOR1, NKRF, ADD1
